Paper: PMC6072298
Source: Rummagene, which extracts columns of genes from supplementary tables. Genes are given as human symbols even where the study used another organism, and not in the table's order.

Column: or-40-02-0715.nxml--Gene_symbol
Caption: downregulated. Fig. 1 displays the top 50 upregulated genes as a heat map, and **Table I**  Top 20 upregulated DEGs in GBM compared with normal brain tissuesRRM2PBKCKLF-CMTM1TSPAN6TOP2AGPX7PRDX4TYMSKIF11KIAA0101ACTL6ANDC80BUB1BKIF4ACDK1UHRF1WEE1CDCA7LEZH2RAD51AP1
Genes (20): ACTL6A, BUB1B, CDCA7L, CDK1, CKLF-CMTM1, EZH2, GPX7, KIF11, KIF4A, NDC80, PBK, PCLAF, PRDX4, RAD51AP1, RRM2, TOP2A, TSPAN6, TYMS, UHRF1, WEE1
